Paper: PMC7872200
Gene lists read by software from the paper's tables and supplementary files (Rummagene). Names were converted to human gene symbols, whatever the organism studied; row order is not kept.

Column: NIHMS1650972-supplement-SuppData3.xlsx-A_G_T_C_indels-Affected_gene_near_annotation
Caption: tissue, ABE-treated mouse liver tissue, or ABE-treated mouse tumor tissue (Extended Data Fig. 12c, **Supplementary Data 3**)
Genes (49): PRG4, PRKCSH, F5, MUC2, OLFML2A, PMS2, RPSA, CASP8, PTH2, IDH2, GNAQ, PBRM1, NCOA3, HNF1A, SEC63, EOGT, SBSN, GUSB, SMG1, EEF1A1, PREX2, TBP, NBAS, FAM47C, HSPD1, FLG2, ABCB11, NDUFV2, SALL1, DLL4, WBP2NL, AHNAK, ANKRD36, ARHGAP31, POTEG, HYDIN, BRD9, GGT1, BRAF, ZAN, IGFN1, TCHH, TRIOBP, IDH1, PIK3CA, CTNNB1, GNAS, USP7, ARID1B

Column: NIHMS1650972-supplement-SuppData3.xlsx-A_G_T_C_only-Affected_gene_near_annotation
Caption: tissue, ABE-treated mouse liver tissue, or ABE-treated mouse tumor tissue (Extended Data Fig. 12c, **Supplementary Data 3**)
Genes (33): TRIOBP, ZAN, AHNAK, NDUFV2, TBP, USP7, PIK3CA, NCOA3, GGT1, IDH1, FAM47C, PRKCSH, PBRM1, EOGT, WBP2NL, PRG4, MUC2, DLL4, HYDIN, TCHH, F5, ARID1B, FLG2, EEF1A1, NBAS, PREX2, PTH2, SALL1, SMG1, OLFML2A, RPSA, PMS2, HNF1A

Column: NIHMS1650972-supplement-SuppData3.xlsx-SNV_Exonic_only-Affected_gene_near_annotation
Caption: tissue, ABE-treated mouse liver tissue, or ABE-treated mouse tumor tissue (Extended Data Fig. 12c, **Supplementary Data 3**)
Genes (18): TRIOBP, USP7, HYDIN, PBRM1, SMG1, EEF1A1, HNF1A, TCHH, NCOA3, AHNAK, FLG2, ARID1B, SALL1, PRG4, MUC2, PRKCSH, ZAN, FAM47C
